Source: Rummagene, which extracts columns of genes from supplementary tables. Genes are given as human symbols even where the study used another organism, and not in the table's order.

Genes (6): CCND1, EGFR, KRAS, PIK3CA, STAG2, TP53
Column: Table_4.docx-0-Unnamed_5
Caption: and liver cancers (Figure 3C). Genomic analysis was performed to identify notable genomic mutations (**Supplementary Table S4**)  Click here for additional data file

Genes (12): APC, BLM, BTK, CDK4, FBXW7, HGF, MAP3K4, MIB1, MTOR, NCOA2, PIK3CA, PTEN
Column: Table_4.docx-0-Unnamed_6
Caption: and liver cancers (Figure 3C). Genomic analysis was performed to identify notable genomic mutations (**Supplementary Table S4**)  Click here for additional data file

Genes (7): ARID1B, KMT2D, MED12, NFE2L2, NOTCH1, RB1, SMAD4
Column: Table_4.docx-0-Unnamed_7
Caption: and liver cancers (Figure 3C). Genomic analysis was performed to identify notable genomic mutations (**Supplementary Table S4**)  Click here for additional data file

Paper: PMC10569691
